Gene lists read by software from the paper's tables and supplementary files (Rummagene). Names were converted to human gene symbols, whatever the organism studied; row order is not kept.

Genes (6): DKC1, NAF1, PARN, RTEL1, TERT, TINF2
Column: v1.xml-Table_2-Mutant_gene

Paper: PMC11062487
